Source: Rummagene, which extracts columns of genes from supplementary tables. Genes are given as human symbols even where the study used another organism, and not in the table's order.

Genes (6): CCL2, GAPDH, HPRT1, IL6, PTGS2, TNF
Column: fnins-15-710650.nxml--Genes
Caption: factor (TNF), and IL-1β as well as GAPDH; β-actin and HPRT1 are shown in **Table 1**  Primers employed for quantitative real-time polymerase chain reaction (qRT-PCR) and their corresponding sequencesGAPDHβ-actinHPRT1COX-2IL-1βIL-6TNFCCL2

Paper: PMC8427020
